Paper: PMC11470461
Gene lists read by software from the paper's tables and supplementary files (Rummagene). Names were converted to human gene symbols, whatever the organism studied; row order is not kept.

Column: main.nxml-Table_3-Gene_Name
Genes (58): ACTR3B, ALB, ANK1, ARMC6, AVEN, CARNS1, CHCHD2, COL6A1, COMT, CRP, CTNNB1, DDX23, DENND10, DYNC1I2, DYNLL1, ECHS1, EIF3E, ELAVL1, ENOX1, ETF1, FHL1, GARS1, GNL1, GPT2, GRB2, IDH2, LDHB, LIMS2, MCM8, MLF1, MRPL22, MRPL41, MRPS15, MSRB2, MYH1, MYOT, NQO2, NUDT16, NUDT18, PGM2, PMPCB, PPA2, PTPN11, RBBP7, RBP4, SEC24B, SERPING1, SIPA1L1, SLMAP, SMDT1, STRN3, SYPL1, TEKTL1, TIAL1, TRAF2, USP13, VHL, YBX3
